Paper: PMC9630369
Source: Rummagene, which extracts columns of genes from supplementary tables. Genes are given as human symbols even where the study used another organism, and not in the table's order.

Column: 41598_2022_21891_MOESM1_ESM.xlsx-Table_S2-Table_S2_Candidate_up-_and_down-regulated_gene_expressions_from_these_four_independent_microarray_experiments_were_identified_by_using_CU-DREAM
Caption: GSE3934515. Demographic characteristics of patients from 4 gene expression datasets are shown in Table **S1**  Supplementary Information 1
Genes (79): ANXA1, ARRDC4, ATP2C1, BNIP2, CASP3, CD58, CKLF, CSTA, DAPK1, DCP2, DFFB, DNAJC1, DOCK8, DPYD, ERMN, ETFA, EXOC8, FHIP2A, GALC, GNPAT, GSR, HEBP2, HK3, HMGB2, HSPBAP1, JAK2, KATNA1, KATNIP, KHDRBS1, LDHA, LRR1, LRRFIP2, MAFB, MAP2K1, MGAT4B, MID2, MTHFD2, MYL6, NCOA7, NFKB2, NIN, NRG1, OSBPL11, PELI2, PIK3CA, PPP1CB, PSMA1, PSTPIP2, PTGER2, PTPRE, RAB27A, RAB6A, RBBP6, RIT1, RNF135, SERPINB1, SLC38A2, SLK, SOCS2, ST6GALNAC6, STAT1, SYNE1, SYNM, TAP1, TNFSF10, TOR1B, TRIM22, TRIP12, TXN, UBQLN2, UFD1, VPS26C, VPS4B, WASL, WSB1, ZC3HAV1, ZNF230, ZNF335, ZNF394

Column: 41598_2022_21891_MOESM1_ESM.xlsx-Table_S2-Unnamed_1
Caption: GSE3934515. Demographic characteristics of patients from 4 gene expression datasets are shown in Table **S1**  Supplementary Information 1
Genes (37): ABCC10, ATG14, ATP2C1, ATP5IF1, CA5B, CBFA2T2, CDCA4, DFFB, DHX58, EIPR1, ENPP4, ERMN, FCSK, HDGFL3, HMGB2, ILF3, LSM7, MAP3K8, MDC1, MED23, MID2, MRPL9, NMB, NPC1, PPM1B, RASA1, RBBP6, RNF19A, SLC11A2, ST6GALNAC6, TAP1, TUBGCP6, VPS13A, VPS33B, ZC3HAV1, ZNF335, ZNF394

Column: 41598_2022_21891_MOESM1_ESM.xlsx-Table_S2-Unnamed_2
Caption: GSE3934515. Demographic characteristics of patients from 4 gene expression datasets are shown in Table **S1**  Supplementary Information 1
Genes (25): ACP1, ANKRD6, ASH2L, BEX3, CD58, CITED2, CLCN3, GRAP2, GSR, HK1, HK3, HMGB2, IDH1, LRRFIP2, MAFB, MGAT4B, MYL6, NRG1, PPP1CB, PSTPIP2, RIT1, SERPINB1, TXN, VAMP4, WSB1

Column: 41598_2022_21891_MOESM1_ESM.xlsx-Table_S2-Unnamed_3
Caption: GSE3934515. Demographic characteristics of patients from 4 gene expression datasets are shown in Table **S1**  Supplementary Information 1
Genes (52): ABCB10, ABCC10, ANXA1, ARHGEF3, ATP6AP2, BNIP2, CBX3, CDCA4, CITED2, CLCN3, CNOT8, COL4A6, CWF19L2, DNAJC1, DOCK8, DPYD, FLI1, FLRT2, HDGFL3, HEBP2, HEXB, HK1, HPD, HSF2BP, KCNG4, LDHA, LRR1, MAP2K1, MINPP1, MKRN2, NCOA7, NRG1, ORC3, OSBPL11, P3H1, PSMA1, PSTPIP2, RAB6A, RNF135, SERPINB1, SLC39A11, SLU7, STK38L, SUSD1, SYNE1, TARS1, VPS26C, VPS4B, WBP4, ZCCHC8, ZFR, ZNF335

Column: 41598_2022_21891_MOESM1_ESM.xlsx-Table_S2-Unnamed_4
Caption: GSE3934515. Demographic characteristics of patients from 4 gene expression datasets are shown in Table **S1**  Supplementary Information 1
Genes (459): ABCA2, ABCA7, ABCC5, ACAP1, ACOT7, ACSM3, ACTR1B, ADCY3, ADCY4, ADM, AEN, AHNAK, AKAP13, AKAP8, ALG2, ALOX5AP, AMDHD2, AMMECR1, ANK2, AP2B1, APH1A, APH1B, APOM, APPL2, ARAP2, ARFRP1, ARL16, ARL6IP4, ARPP19, ARRB2, ASB7, ASMTL, ATG13, ATG4D, ATG9A, ATP2C1, ATP6AP1, ATP6V0A2, ATP9B, ATXN1, B4GALT1, BATF, BIN3, BLM, BPGM, BRPF3, CABLES2, CARHSP1, CAVIN3, CBX4, CBX7, CCND3, CD320, CD52, CD55, CD63, CD84, CD99L2, CDIPT, CDK5R1, CDK5RAP2, CDKN2C, CELF2, CEMIP2, CERK, CERS4, CERS5, CFH, CHD3, CHD7, CHD9, CHFR, CLEC4E, CLPP, CLPTM1L, CNNM2, CNOT1, COMTD1, COPG2, CORO1B, COX6A1, COX8A, CPT1A, CPT1B, CST7, CTDP1, CTSD, CTSK, CYB5R2, DAPK2, DBN1, DDB2, DDIT4, DDX49, DEAF1, DENND1A, DERL3, DFFB, DGAT1, DGKD, DHRS12, DHRS13, DMPK, DNHD1, DNMT3A, DPP7, DPP9, DTD1, ECHDC3, EED, EEF1D, EEFSEC, EFEMP2, ELK1, ELOF1, EMC6, EPN2, ERLIN1, ERMN, ETHE1, ETS2, EXTL3, FAM111A, FAM89A, FANCD2, FAU, FBXL8, FCGR2B, FEM1B, FIS1, FKBP5, FLOT2, GABARAPL1, GADD45B, GAK, GALM, GALNS, GALNT10, GATAD2A, GCHFR, GDPD5, GFUS, GMEB2, GMIP, GNPTG, GOLGA1, GPR155, GRAMD1A, GRIPAP1, GSTK1, GTF2IRD2, GUK1, H1-10, H6PD, HDAC8, HDDC3, HERPUD1, HES6, HLA-A, HLA-F, HMGB2, HMGB3, HP, HPCAL1, HPS1, HSF4, HTRA2, HYI, ICA1, ICAM3, IDH2, IFI27L2, IFITM1, IFRD2, IGFLR1, IL18R1, IL18RAP, IL2RA, INO80, INPP4A, IQSEC1, IRAK4, JDP2, JSRP1, KATNAL1, KBTBD4, KCNAB3, KDM2A, KDM3B, KDM4B, KIF22, KLF6, KLHL17, KLHL21, LARP4B, LEMD2, LLGL1, LMAN2, LMTK2, LPAR2, LRG1, LRPAP1, LRRC45, LRRC61, LTB4R, MACO1, MAD2L2, MAF, MAN2A2, MAP2K5, MAP2K7, MAPK1, MBD3, MBD6, MBTPS1, MCM2, MCM4, MCRS1, MECP2, MED26, METRNL, MFHAS1, MGAT1, MICALL1, MID2, MMP23B, MMP9, MPPE1, MRPL23, MRPL28, MRPL41, MRPL55, MRPS11, MRPS18A, MRPS34, MSI2, MT1A, MTCH1, MUC1, MUSTN1, MVB12A, MVP, MXRA7, MYL6B, MYLIP, NAA38, NADSYN1, NARF, NCAPH2, NDST2, NDUFA11, NFIL3, NFKBIA, NFKBIB, NFX1, NLRX1, NME4, NME6, NOCT, NPDC1, NPFF, NPLOC4, NR1H2, NSFL1C, NTNG2, NUSAP1, OGDH, P4HTM, PAM, PAM16, PARD6A, PARP10, PARP16, PARVB, PCBD1, PCNX1, PDE4A, PER1, PEX11G, PEX19, PFKFB3, PGM1, PHC2, PHF2, PHKG2, PHYKPL, PIAS2, PIK3R1, PILRB, PIM2, PIM3, PIP4P1, PLEKHJ1, PLIN2, PMM1, PNKD, POFUT2, POLD4, POLR2J, POP7, POPDC2, PPP1R12C, PPP2R2B, PPP2R3B, PPP2R5A, PPP6R2, PPP6R3, PRDM1, PREX1, PRKAB1, PRKCZ, PSKH1, PSMB7, PSMD11, PSMD13, PSMD4, PTPN7, QTGAL, RAB20, RALGAPB, RASGRP2, RASSF1, RBBP6, RBCK1, RBMS1, REM2, RETSAT, RFNG, RFXANK, RGR, RGS16, RHBDD2, RHBDD3, RHBDF2, RHOT2, RNF144B, RNF166, RNF25, RNF31, RNF38, RNF41, RPS19BP1, RTKN, RUNX1, RXRB, SACK1H, SAMSN1, SAP30, SCYL1, SEC61A1, SELENOO, SELENOS, SENP2, SERINC3, SESN2, SFT2D3, SIL1, SLA, SLA2, SLC20A1, SLC25A20, SLC26A6, SLC2A11, SLC2A3, SLC35D2, SLC35H1, SLC38A5, SLC68A1, SLC7A1, SLC7A5, SLC9A8, SMG5, SNRNP35, SNTB2, SNX20, SOCS1, SOCS3, SPPL3, SSH3, SSR2, ST6GALNAC4, ST6GALNAC6, STIM1, STK11IP, STK17B, STUB1, SYNGR1, SYTL3, TAOK2, TAP1, TBC1D10C, TBC1D14, TBKBP1, TEX261, TFDP2, THBS1, THBS3, TINF2, TIPARP, TMC4, TMCC3, TMEM115, TMEM119, TMEM120A, TMEM129, TMEM62, TMEM9, TNFAIP3, TNIP2, TNPO1, TP53INP1, TPRG1L, TRADD, TRAF2, TRIM39, TRIM47, TSC22D3, TSLIG3C, TTC13, TUBGCP2, UBALD2, UBE2M, UBN1, UBOX5, UCK1, ULK1, UPP1, VAT1, VILL, WDR13, WDR37, WDR45, WDR55, WHR1, WIPF2, WWP2, XPO6, YWHAZ, ZBTB47, ZC3HAV1, ZER1, ZFAND2B, ZFTRAF1, ZHX2, ZMYND15, ZNF18, ZNF281, ZNF3, ZNF335, ZNF346, ZNF394, ZNF517, ZNF672, ZNF7, ZNF707, ZNF75D, ZSCAN2, ZSWIM8, ZXDC

Column: 41598_2022_21891_MOESM1_ESM.xlsx-Table_S2-Unnamed_5
Caption: GSE3934515. Demographic characteristics of patients from 4 gene expression datasets are shown in Table **S1**  Supplementary Information 1
Genes (503): ABCA1, ABCD1, ABCG1, ACOT7, ACTB, ACVR1B, ADGRE2, ADIPOR1, ADORA2B, AGPAT1, AGPAT2, ALAS2, ALDH3B1, ALOX5AP, AMFR, ANG, ANKS1A, ANPEP, ANXA3, AP2B1, APH1B, ARAF, ARF3, ARF5, ARG1, ARHGEF12, ARPC4, ARRB2, ARSA, ASAH1, ASGR2, ATG9A, ATOX1, ATP5F1E, ATP6AP1, ATP6V0B, ATP6V1C1, B4GALT5, BAD, BAMBI, BCAT1, BCKDK, BIK, BLOC1S1, BMP2K, BMP6, BMX, BNIP3L, BPGM, BST1, BUB1, C3AR1, CA1, CA4, CAMKK2, CAPNS1, CARHSP1, CASP9, CBL, CBX4, CCL23, CCPG1, CCR2, CD151, CD163, CD177, CD33, CD36, CD58, CD63, CD93, CDC20, CDC34, CDIPT, CDK5, CDK5RAP2, CDKN1A, CDKN2C, CDKN2D, CDS2, CEACAM1, CEACAM3, CEACAM4, CEBPA, CEBPD, CETP, CHPT1, CIDEB, CKAP4, CLEC4A, CLEC4E, CLIP1, CLTCL1, COQ2, CORO1C, CPA3, CPT1A, CR1, CREG1, CRISPLD2, CTNNAL1, CTSA, CTSB, CTSD, CYB5R1, CYB5R3, CYBB, CYBRD1, CYP1B1, DACH1, DBN1, DDAH2, DEDD, DENND1A, DLG4, DNASE1L1, DSC2, DUSP3, DYSF, ECHDC3, ECSIT, EDNRB, EIF1B, ELL, ENDOD1, ENTPD1, EPAS1, EPOR, ERLIN1, ERMAP, ESRRA, ETS2, EVI2B, EXOSC4, EXT1, EXTL3, F13A1, F5, FAH, FAM20B, FAM89B, FBXO38, FCAR, FCER1G, FECH, FGF13, FHL1, FHL2, FIS1, FKBP1A, FKBP5, FLOT2, FLT3, FRMD4B, FTL, FURIN, FUT4, GAA, GABARAP, GABARAPL2, GALNS, GAPDH, GAS2L1, GAS7, GFUS, GGH, GK, GLRX5, GLUL, GM2A, GMPR, GNA15, GNAS, GP9, GPX4, GRB10, GRINA, GRK6, GRN, GSN, GSR, GSTO1, GUK1, GYPB, GYPC, H1-2, H2AC18, H2BC12, H2BC21, H2BC5, H3C4, H4C4, HBB, HBD, HBS1L, HCFC1R1, HDGF, HEBP1, HGF, HK2, HK3, HMGB2, HMGB3, HP, HPCAL1, HPS1, HPSE, HTATIP2, HTRA1, HTRA2, IFNAR2, IFNGR1, IFNGR2, IFRD1, IFRD2, IGF2BP2, IGF2BP3, IGFBP2, IGFBP7, IL10, IL1R1, IL1R2, IL1RN, IMPA2, INHBB, INPP5A, IRAK3, ITGA2B, ITGAM, ITGB5, KCND1, KCNMB1, KIAA0513, KIF1B, KIF3C, KLHL12, KPNA1, LEPROT, LGALS1, LHFPL2, LILRA2, LILRA3, LILRA6, LILRB1, LILRB3, LIMK2, LIN7A, LMO2, LRP1, LRRC61, LRRFIP2, LTB4R, MACROH2A1, MAFB, MAFG, MAN1A1, MAN2A2, MANSC1, MAP1LC3B, MAP2K2, MAP4K4, MAPK1, MAPK14, MAPKAPK2, MARCO, MARK3, MCOLN1, MEGF9, METTL9, MFN2, MGAM, MGAT4B, MGST2, MMP25, MMP9, MOSPD1, MPO, MSRB2, MTMR3, MXD3, MXI1, MYD88, MYL6, MYL6B, MYL9, MYLK, MYO10, NCF4, NCOA4, NEU1, NFE2, NKIRAS2, NLRP3, NLRX1, NME4, NOTCH2, NPL, NPLOC4, NRBP1, NRDC, NRG1, NSUN3, NSUN7, NTAN1, NTSR1, NUP214, OAZ1, OGFR, OLAH, OLFML2B, OPLAH, OPRL1, OSBPL1A, P2RX1, P2RY13, PADI2, PADI4, PARVB, PCBP2, PCLAF, PCSK6, PCTP, PDGFA, PDLIM7, PECR, PFKFB2, PFKFB4, PGD, PGLYRP1, PHC2, PHTF1, PICALM, PINK1, PITPNM1, PLAUR, PLD1, PLEK2, PLOD1, PLOD2, PLPPR2, PLSCR1, PLSCR4, PNPLA2, PNPLA6, POLR2J, POR, PPP1CB, PPP3R1, PRKCD, PRUNE1, PSTPIP2, PTCRA, PTK2B, PYGL, QPCT, RAB1B, RAB31, RAB32, RABEP1, RANBP10, RAP1GAP, RFNG, RFXANK, RGS14, RHAG, RHOBTB1, RHOG, RIOK3, RIT1, RMND5A, RNASE2, RNASE4, RNASE6, RNF130, RNF40, RRAGA, RRM2, RTN2, RTN3, RXRA, S100A11, S100A12, S100A8, S100A9, SAP30, SAT1, SELP, SENP2, SERPINA1, SERPINB1, SH3BGRL3, SH3GL1, SH3GLB1, SIAH2, SIGLEC5, SIGLEC9, SIRPA, SLC11A1, SLC16A5, SLC1A3, SLC1A5, SLC22A4, SLC24A3, SLC25A20, SLC25A37, SLC2A3, SLC35D2, SLC39A1, SLC49A3, SLC66A2, SLC6A6, SLC7A5, SLC7A7, SLC9D1, SMARCD3, SMOX, SMPDL3A, SNX13, SNX3, SOCS3, SORT1, SP1, SPHK1, SPINT1, SPINT2, SPTB, SPTLC2, SRD5A1, SRGN, SRPK1, SSH1, SSH3, STAB1, STARD3, STAT5B, STOM, STX10, TAL1, TALDO1, TAX1BP3, TBC1D2, TBC1D8, TBXAS1, TCN2, TFDP1, TFE3, THBS1, THBS3, TIMM17B, TIMP2, TJP2, TK2, TKT, TLR2, TLR4, TLR5, TLR8, TM6SF1, TMEM144, TMEM158, TMEM40, TNFSF4, TNNT1, TOM1, TOR1A, TP53I3, TPM4, TPMT, TPST1, TPST2, TRAK2, TSG101, TSPO, TST, TXN, UBAP1, UBE2D3, UBE2H, UBE2M, ULK1, UPP1, VAMP3, VAMP5, VCAN, VNN1, VTI1B, VWF, WASF2, WDFY3, WDR13, WDR45, WIPI1, WSB1, XK, YIPF3, YOD1, ZDHHC3, ZER1, ZFAND3, ZFTRAF1, ZMAT5, ZNF185, ZNF787

Column: 41598_2022_21891_MOESM1_ESM.xlsx-Table_S2-Unnamed_6
Caption: GSE3934515. Demographic characteristics of patients from 4 gene expression datasets are shown in Table **S1**  Supplementary Information 1
Genes (595): ABCC9, ABCG1, ABHD5, ACHE, ACSL1, ACSL4, ACTR1B, ACTR3, ACVR1B, ADAM8, ADORA2B, ADORA3, AGPAT1, AGTRAP, AKAP8, ALAS2, ALCAM, ALDH2, ALDH3B1, AMY1C, ANKRD13A, ANKRD27, ANKRD34B, ANKRD9, ANO10, ANO7, ANTXR2, ANXA1, APBB1IP, AQP9, ARAF, ARAP2, ARHGAP11A, ARPC1A, ARPC2, ARRB2, ASAH1, ASB6, ASGR2, ATG9A, ATOSB, ATP2C2, ATP6V1B2, AUP1, BAMBI, BASP1, BCL3, BCL6, BCORL1, BLOC1S1, BLVRA, BNIP2, BPTF, BRI3BP, BST1, BUB1, BUD13, C1GALT1, C1GALT1C1, C5AR1, CA4, CALHM2, CAMSAP2, CANT1, CAP1, CARS1, CARS2, CAST, CATSPER1, CAVIN3, CBX4, CCDC69, CCNA2, CCNK, CCR1, CCR2, CD33, CD36, CD52, CD93, CD99L2, CDCA5, CDIPT, CDKN2A, CDKN2D, CDY1, CEBPD, CHD3, CHFR, CHMP1A, CHPT1, CIDEB, CISD2, CITED4, CLCA1, CLEC4D, CLP1, CMIP, CMTM3, CNNM2, COL11A1, COL6A3, COMTD1, COQ2, COQ8B, CORO1C, COTL1, CPNE3, CPT1B, CREB5, CREG1, CRISPLD2, CST7, CTDSP1, CTNNAL1, CTSS, CUTC, CYB5R3, CYB5R4, CYC1, CYP4F3, CYRIA, DACH1, DDX3X, DEDD, DGAT1, DISC1, DLST, DNAJC1, DNAJC12, DNAJC3, DNTTIP1, DOCK8, DPYD, DRAM1, DRAP1, DSC2, DSE, DUSP18, DUSP3, DYSF, EDEM2, EDNRB, ELL, ELOVL5, EMB, EN2, EP300, EPHB1, ERI1, ESS2, F11R, F12, FAHD1, FAM151B, FAM89B, FARP1, FBLN1, FBXL5, FBXW5, FCGRT, FEZ2, FGR, FHL1, FKBP1A, FKBP5, FLOT1, FLT3, FOXQ1, GADD45GIP1, GALNS, GALNT1, GALNT10, GAPDH, GAS2L1, GAS6, GCA, GDE1, GDI1, GDPD5, GGA3, GJB4, GLRX2, GLT1D1, GLTP, GLYR1, GMNN, GMPR2, GNA15, GNAS, GNB2, GNG5, GNPTG, GORASP1, GPAT3, GPR146, GPR84, GRB10, GREB1, GRIK1, GSN, GTPBP2, GYS1, HCFC1R1, HCK, HEBP2, HGF, HHIP, HIF1AN, HMGCL, HOXA10, HP, HSD17B11, HSDL2, HTRA1, ICA1, IDO1, IFFO1, IFI16, IFI27L2, IGF2BP3, IGFBP7, IL13RA1, IL1RAP, IL1RN, INHBE, INO80, INPP5A, IPO13, IQGAP1, IRAK1, ITFG1, ITGAM, ITM2B, JOSD2, JPT1, KCNH3, KCNH7, KCNK13, KCNQ2, KDELR2, KEAP1, KIAA0319L, KIAA2013, KIF11, KIF20A, KIFC3, KLF17, KLHL11, KLHL2, KLHL21, KMT5B, KPNA1, KPNA3, KRTAP20-2, LACTB, LAMP2, LBP, LDHA, LIMK1, LIMK2, LMAN2L, LMNB1, LMO3, LMTK2, LOC728392, LRFN5, LRR1, LRRK1, LRRN2, LTBR, LUC7L3, MAGEE2, MANBAL, MAP2K1, MAP2K5, MAP2K7, MAP3K11, MAP4K4, MAPK12, MAPKAPK2, MARCO, MCRS1, MCTP1, MEA1, METTL9, MIA2, MICAL1, MKNK1, MME, MNDA, MNT, MOB3C, MPC2, MPZL2, MRPS15, MSRB1, MSRB2, MSRB3, MTFR1, MTX1, MUC1, MUSTN1, MYL9, MYO9B, NAB1, NABP1, NADSYN1, NAGK, NAMPT, NCF2, NCOA7, NDRG1, NENF, NFAM1, NFKBIB, NKIRAS2, NLRC4, NLRP12, NLRP3, NOD2, NR1H2, NRG1, NSD1, NT5C1B, OAF, OLFM4, OLIG3, OPRL1, OR10G3, OR11G2, OR1G1, OR2B6, OR51B5, OR8B4, OS9, OSBPL11, OSBPL8, OSBPL9, OSTM1, OXER1, P2RX1, P4HB, PAK1, PAM16, PARVB, PARVG, PCK2, PCSK6, PCYOX1L, PDZD8, PEDS1, PEPD, PGM1, PHF19, PIAS2, PICALM, PIK3C3, PILRA, PILRB, PIM3, PINK1, PISD, PKD2L1, PKM, PLA2G4A, PLEKHO2, PLOD2, PLSCR1, PLSCR4, PLXDC2, PMM1, PNKD, PNPLA2, POFUT2, POLDIP3, PPARG, PPP2R2B, PPP2R2C, PPP4R1, PPP6R1, PPT1, PRAM1, PREB, PRKCB, PRMT2, PRMT5, PRPF38A, PSG11, PSMA1, PSMB8, PSMD4, PSTPIP2, PTAFR, PTGER3, PTMS, PTPN7, PTPRZ1, PYGL, QTMAN, RAB11FIP1, RAB18, RAB32, RAB3B, RAB6A, RAD54L, RAF1, RAP2C, RASSF2, RBCK1, RBM10, RBM39, RBM7, RBP7, REPS2, RFFL, RFX4, RGL2, RGS19, RHAG, RHBDD2, RHOB, RHOG, RNASE2, RNASE4, RNF130, RNF135, RNF17, RNH1, RNPEPL1, RPS6KA4, RTN3, RTN4, RUNX1, RUNX2, S100A11, S100A12, S100A8, S100A9, SAMD9, SAP30L, SBNO2, SCD, SCO2, SEC24D, SELENOK, SELENON, SERINC3, SERPINB1, SH3PXD2B, SHKBP1, SHTN1, SIRPA, SLA2, SLC10A3, SLC16A1, SLC16A2, SLC1A3, SLC1A5, SLC22A17, SLC24A4, SLC26A8, SLC2A11, SLC2A3, SLC35A2, SLC35B1, SLC35D2, SLC40A1, SLC43A3, SLC49A4, SLC61A1, SLC68A1, SLC9C2, SLC9D1, SLCO1A2, SLFN11, SMG7, SMIM3, SNX11, SNX17, SPAST, SPINT1, SPO11, SQOR, SSR1, ST6GALNAC3, ST7, ST8SIA2, STAB1, STARD3, STAT5B, STIM1, STOM, STOML1, STRN4, STX5, SUCLG1, SUGP1, SULF2, SUOX, SYNE1, SYT11, SYTL3, TAB2, TACC3, TADA3, TAF10, TAFA4, TBXAS1, TCFL5, TFE3, TFIP11, TIMM17B, TIMM23, TIMP2, TKT, TLNRD1, TLR1, TLR4, TLR5, TM9SF1, TMBIM1, TMC4, TMEM120A, TMEM121B, TMEM158, TMEM176A, TMEM183A, TMEM26, TMEM50A, TMEM80, TMEM98, TNFAIP6, TNFRSF10B, TNIP2, TNNT1, TOR1A, TOX4, TPM3, TPM4, TRAFD1, TRIM15, TRIM21, TRIOBP, TRMT6, TSEN34, TSLIG3C, TSPAN14, TTK, TXNL1, UBAC1, UBAP1, UBE2J2, UBE3B, UBL4A, UHRF1, UMPS, VAMP3, VCAM1, VEGFA, VNN1, VPS26C, VPS37A, VPS37B, VPS4A, VPS4B, VTI1B, WBP11, WDR13, WDR45, WDR55, WIPI1, WNK3, WNT2B, WRAP73, WSB2, WWC3, XK, YIPF3, YPEL3, ZC3H14, ZDHHC3, ZFAND2B, ZHX1, ZMAT5, ZNF263, ZNF281, ZNF335, ZNF354A, ZNF354B, ZNF524, ZNF646, ZNF7, ZNF93, ZSWIM8

Column: 41598_2022_21891_MOESM1_ESM.xlsx-Table_S2-Unnamed_7
Caption: GSE3934515. Demographic characteristics of patients from 4 gene expression datasets are shown in Table **S1**  Supplementary Information 1
Genes (127): ACADVL, ACOT7, ACSL6, ALOX5AP, AP2B1, APH1B, ARF1, ARL4A, ARRB2, ASCC2, ATG9A, ATP6AP1, ATP6V0C, B4GALT3, BPGM, CAPN1, CARHSP1, CBX4, CCS, CD59, CD63, CDIPT, CDK5RAP2, CDKN2C, CINP, CLEC4E, CPNE1, CPT1A, CSDE1, CTSD, DBN1, DENND1A, DHCR7, DHODH, DNAJC4, DPM2, DUSP1, ECHDC3, EHD1, EIF1, EIF2AK1, ELOB, ERLIN1, ETS2, EXTL3, FIS1, FKBP5, FLOT2, FZR1, GALNS, GALNT2, GFUS, GMPPA, GUK1, GYPE, HMGB2, HMGB3, HP, HPCAL1, HPS1, HTRA2, IFRD2, IKBKG, IRS2, LHPP, LIMD2, LRRC61, LTB4R, MAN2A2, MAP4K5, MAPK1, MCF2, MMP9, MT1F, MT1G, MYL6B, NCSTN, NEDD4, NEDD4L, NINJ2, NLRX1, NME4, NPLOC4, PARVB, PCYT1A, PDK2, PHC2, PLD3, PMM2, POLR2J, PRDX2, PSMD9, PSME4, RBM38, RFNG, RFXANK, RNF10, RNF123, RRAGB, SAP30, SENP2, SLC25A20, SLC2A3, SLC35D2, SLC7A5, SMURF1, SNF8, SOCS3, SPSB3, SSH3, STS, TERF2IP, THBS1, THBS3, TNIP1, UBE2M, ULK1, UPP1, UROD, VPS28, WDR13, WDR45, ZER1, ZFAND5, ZFTRAF1, ZNF516, ZXDB

Column: 41598_2022_21891_MOESM1_ESM.xlsx-Table_S2-Unnamed_8
Caption: GSE3934515. Demographic characteristics of patients from 4 gene expression datasets are shown in Table **S1**  Supplementary Information 1
Genes (217): AAAS, ABCC10, ACADVL, ACTR1B, ADGRG1, AKAP8, ARAP2, ARHGAP10, ARID3B, ARRB2, ATG9A, BAP1, BCR, BMP1, BTN3A1, CACNA2D4, CAVIN3, CBX4, CCDC7, CCNE1, CD52, CD70, CD99L2, CDCA4, CDIPT, CDK10, CEP164, CHD3, CHFR, CNNM2, COLQ, COMTD1, CPNE1, CPT1B, CRELD1, CSE1L, CSH1, CST7, CTBP1, CTNNBIP1, CTSW, CYTH2, DCTD, DDX24, DDX31, DEPDC5, DGAT1, DGKQ, DHX30, EPS8L1, FAF1, FBXO44, FBXW7, FEZ1, FIG4, FKBP5, FLAD1, FMNL3, FYN, G6PC3, GALE, GALNS, GALNT10, GDPD5, GNPTG, GUSB, GYPE, HDGFL3, HDHD3, HOXC4, HP, HUS1, ICA1, IFI27L2, IGFBP3, IKBKE, IL17C, IL2RG, INO80, INTS11, ITGAL, ITIH4, KAT7, KIF14, KIFC2, KIR2DL2, KIR2DS5, KLHL21, KYAT3, LMTK2, LRRC8A, LTBP4, MACROH2A2, MAN2C1, MAP2K5, MAP2K7, MAP4K1, MAPK11, MCRS1, MEF2B, MLST8, MT1F, MUC1, MUSTN1, MVB12B, NADSYN1, NAGLU, NEDD4, NFKBIB, NIPSNAP1, NISCH, NR1H2, NRM, NSMCE3, NUDT11, ODF2, OSBPL7, PAM16, PARVB, PEMT, PEX10, PGM1, PIAS2, PILRB, PIM3, PLA2G6, PMM1, PMM2, PNKD, PNKP, POFUT2, PPP2R2B, PPP2R5C, PRCC, PSMD2, PSMD4, PTPN22, PTPN7, RANBP3, RBCK1, REC8, RGN, RHBDD2, RHBDL1, RNF10, RNF123, RNPS1, RPUSD1, RUNX1, RUNX3, S100A13, SAMD10, SCAMP3, SCRIB, SDCBP2, SEPSECS, SERINC3, SHARPIN, SIGIRR, SLA2, SLC20A2, SLC23A2, SLC26A11, SLC2A11, SLC2A3, SLC35D2, SLC3A2, SLC5A6, SLC68A1, SORBS2, SOX13, SRPRA, STIM1, STK16, STS, SUPV3L1, SYAP1, SYNE2, SYTL3, TBC1D13, TEX264, THAP7, TMC4, TMC6, TMEM120A, TNIP1, TNIP2, TRAF3IP2, TRERF1, TRMT11, TRMT2A, TRPV1, TSC2, TSLIG3C, TTC31, TXNRD2, UNG, URM1, VAMP2, VARS1, VEGFB, VPS28, VWA8, WDR13, WDR45, WDR55, YTHDF1, ZAP70, ZDHHC24, ZFAND2B, ZNF281, ZNF335, ZNF365, ZNF446, ZNF688, ZNF7, ZSWIM8

Column: 41598_2022_21891_MOESM1_ESM.xlsx-Table_S2-Unnamed_9
Caption: GSE3934515. Demographic characteristics of patients from 4 gene expression datasets are shown in Table **S1**  Supplementary Information 1
Genes (254): ABCG1, ACADVL, ACVR1B, ADORA2B, AGPAT1, AGTPBP1, ALAS2, ALDH3B1, AP2M1, APOA2, APP, ARAF, ARF4, ARHGAP6, ARHGEF11, ARRB2, ASAH1, ASGR2, ASPH, ATG9A, ATP11A, BAMBI, BCL2L1, BLOC1S1, BLVRB, BSG, BST1, BUB1, CA4, CALD1, CAPG, CARM1, CBX4, CCNT2, CCR2, CD1D, CD33, CD36, CD93, CDA, CDIPT, CDKN2D, CEBPD, CHPT1, CIDEB, CITED2, CLCN3, CLIC4, CLIP2, COL8A2, COMT, COQ2, CORO1C, CPNE1, CPVL, CRAT, CREG1, CRISPLD2, CTNNA1, CTNNAL1, CTTN, CYB5R3, CYFIP1, DACH1, DEDD, DSC2, DUSP3, DYSF, E2F4, EDNRA, EDNRB, ELAVL2, ELL, ENSA, FAM89B, FBN2, FDFT1, FES, FHL1, FKBP1A, FKBP5, FKBP8, FLT3, FMO5, FN1, FNBP1L, FXYD6, FZD1, GALNS, GAPDH, GAS2L1, GCLC, GNA15, GNAS, GNAT2, GPSM3, GRB10, GSN, GYPE, HCFC1R1, HGF, HK1, HP, HTRA1, IGF2BP3, IGFBP7, IL1RN, ILK, INPP5A, ITGAM, JUND, KCNMA1, KIDINS220, KIF5B, KPNA1, LHFPL6, LIMK2, LIMS1, LRP10, LTBP1, LUM, MAP2K3, MAP4K4, MAPKAPK2, MARCO, ME1, MEOX2, METTL9, MFAP3L, MFSD1, MGLL, MITF, MLX, MPP1, MSRB2, MT1F, MYL9, NCAPG, NEDD4, NFIX, NKIRAS2, NLRP3, NOVA1, NRG1, NUCB1, OPRL1, OSBP2, P2RX1, PA2G4, PARVB, PBX1, PCSK6, PCYT1B, PF4, PICALM, PINK1, PLOD2, PLPP3, PLSCR1, PLSCR4, PMM2, PNLIP, PNN, PNPLA2, POLR1D, PRDM5, PRKAR2B, PROS1, PSRC1, PSTPIP2, PTPA, PYGL, RAB32, RAD23A, RHAG, RHCE, RHD, RHOG, RNASE1, RNASE2, RNASE4, RNF10, RNF123, RNF130, ROGDI, RSU1, RTN3, S100A11, S100A12, S100A8, S100A9, SCN1B, SCN3B, SDC1, SEMA4A, SERPINB1, SIRPA, SLC18A2, SLC1A3, SLC1A5, SLC2A3, SLC35D2, SLC9D1, SMAD1, SOX11, SPI1, SPINT1, STAB1, STARD3, STAT5B, STAU1, STOM, STS, STXBP2, TBPL1, TBXAS1, TFE3, TGM2, TIMM17B, TIMP1, TIMP2, TKT, TLR4, TLR5, TMEM158, TMOD2, TNIP1, TNNT1, TOP2A, TOR1A, TPM4, TPP1, TRIM10, UBAP1, UBE2V1, USP12, VAMP3, VCL, VNN1, VPS28, VTI1B, WASF3, WBP2, WDR13, WDR45, WDTC1, WIPI1, XK, YIPF3, YWHAH, ZDHHC3, ZMAT5, ZNF750, ZYX

Column: 41598_2022_21891_MOESM1_ESM.xlsx-Table_S3-Unnamed_1
Caption: GSE3934515. Demographic characteristics of patients from 4 gene expression datasets are shown in Table **S1**  Supplementary Information 1
Genes (75): ABCC5, ABCC9, ACSL1, ACSL4, ACSL6, ACSM3, ARAF, ASGR2, BNIP3L, BST1, C3AR1, C5AR1, CAP1, CD163, CD1D, CD36, CEBPA, CETP, CFH, CLEC4A, CLEC4D, CLEC4E, CLP1, COL11A1, COL4A6, COL8A2, CYBB, FCER1G, FCGR2B, FHL1, GADD45B, HLA-A, HLA-F, KIAA0319L, LBP, LMO2, LMO3, MAPK1, MAPK11, MAPK12, MAPK14, MCF2, MSRB3, NFKBIA, NFKBIB, NLRP12, NLRP3, NLRX1, NOD2, PLA2G4A, PLA2G6, PNKD, PPP2R2B, PPP2R2C, PRKAB1, RAF1, RNH1, RUNX2, RUNX3, S100A11, S100A12, S100A13, S100A8, S100A9, SELP, SLC11A1, SLC11A2, SPINT1, SPINT2, SRPK1, STAT5B, TNFSF4, TRAF2, TSC22D3, TST
